Paper: PMC11442908
Source: Rummagene, which extracts columns of genes from supplementary tables. Genes are given as human symbols even where the study used another organism, and not in the table's order.

Column: 42004_2024_1311_MOESM1_ESM.pdf-22-D
Genes (7): C7, C2, C5, C9, C4A, C6, C3
